Paper: PMC6817589
Gene lists read by software from the paper's tables and supplementary files (Rummagene). Names were converted to human gene symbols, whatever the organism studied; row order is not kept.

Column: Data_Sheet_1.xlsx-Sheet1-Gene
Caption: 0.3 to 0.65 of the NY-ESOc259 TCR recognition score distribution for activating AKD10R3 cells (**Supplementary Table 1**)  An overview of the peptides selected for validation in AKD10R3 cells. The edit (Hamming) distance defines the minimum number of operations required to transform a peptide sequence into an epitope peptide sequence (SLLMWITQC). HLA-binding affinity (IC50, nM) was predicted by the netMHCpan v3.0 software package. The TCR recognition score was calculated by taking the mean of the predicted scores estimated for binding, activation and killing assays. AKD10R3 activation was measured by quantifying the percentage of EGFP positive cells (as described in Material and Methods). We subtracted background noise from experimental measurements and normalized individual values to the epitope peptide signal (SLLMWITQC). Negative values correspond to measurements below background noise level  Click here for additional data file
Genes (60): ANXA1, BIRC6, PSMD1, SEC61B, DUSP5, SF3B3, FLII, NDUFA1, EIF3D, PRMT5, EEF1E1, NELFCD, NUP50, IST1, TMEM69, POLA2, NDC80, TPX2, PSMB3, CTNNB1, TCAF1, RPS3A, IFI30, SLC29A1, SIK2, VMP1, PAPSS2, PLTP, BRF1, CTSE, EEF2, PDCD6IP, CDK4, KRT8, ERGIC1, PLRG1, PRPF8, GCN1, NENF, NUP205, COL4A5, MBOAT7, URB2, WDR19, CAVIN1, PDIA3, SESN1, CD59, ANAPC1, CUBN, RRM1, CIZ1, HM13, MCM5, ZER1, PPP1CA, ANXA2, TRPC4AP, EIF4A3, KPNA2
